Gene lists read by software from the paper's tables and supplementary files (Rummagene). Names were converted to human gene symbols, whatever the organism studied; row order is not kept.

Genes (6): ATM CHKA CSNK2A1 EGFR INSR PRRT2
Column: v1.xml-Table_1-Putative_kinasea

Paper: PMC3124582
